Paper: PMC11657677
Gene lists read by software from the paper's tables and supplementary files (Rummagene). Names were converted to human gene symbols, whatever the organism studied; row order is not kept.

Column: 40164_2024_587_MOESM1_ESM.docx-3-Unnamed_0
Genes (5): APOE, GAPDH, GPNMB, SPP1, TREM2

Column: 40164_2024_587_MOESM2_ESM.xlsx-S1a-gene
Genes (947): A2M, ABCC4, ACOT7, ACP5, ACSL1, ACSL4, ACTB, ACTG1, ADAM19, ADAMDEC1, ADAP2, ADCYAP1, ADGRE5, ADM, ADORA2A, AHNAK, AIF1, ALB, ALCAM, ALDH1A1, ALDH2, ALDOA, ALDOB, ALOX5, AMBP, ANGPTL4, ANKRD33B, ANLN, ANP32B, ANP32E, ANPEP, ANXA1, ANXA5, ANXA6, AOC1, AP1S2, AP2A2, APOA1, APOA2, APOB, APOBEC3A, APOC1, APOC2, APOC3, APOE, APOH, APP, AQP9, AREG, ARHGAP18, ARL6IP1, ASAP1, ASB2, ASPM, ATAD2, ATP13A3, ATP1B3, ATP2B1, ATP5F1C, ATP5F1E, ATP5IF1, ATP5MC2, ATP5MC3, ATP5ME, ATP5MF, ATP5MG, ATP5MJ, ATP5MK, ATP5PD, ATP5PF, ATP5PO, AURKB, BACE2, BAG3, BASP1, BATF3, BCL11A, BCL2A1, BHLHE40, BID, BIN2, BIRC3, BIRC5, BLVRB, BNIP3L, BRI3, BTG1, BTG2, BTLA, C12orf75, C19orf38, C1QA, C1QB, C1QBP, C1QC, C1orf21, C1orf54, C3AR1, C5AR1, CACYBP, CADM1, CALCRL, CALHM6, CALM3, CAMK2D, CAPG, CCDC186, CCDC50, CCL13, CCL17, CCL18, CCL19, CCL2, CCL20, CCL22, CCL3, CCL3L3, CCL4, CCL4L2, CCNA2, CCNB1, CCNB2, CCND1, CCR7, CD14, CD163, CD1A, CD1C, CD1E, CD200, CD207, CD209, CD226, CD274, CD300E, CD302, CD36, CD37, CD4, CD40, CD44, CD48, CD52, CD55, CD59, CD63, CD68, CD69, CD70, CD74, CD79B, CD80, CD81, CD82, CD83, CD84, CD9, CD93, CDA, CDC20, CDC42EP3, CDK1, CDK2AP2, CDKN1A, CDKN1C, CDKN3, CENPE, CENPF, CENPK, CENPM, CENPU, CENPW, CEP55, CFD, CFLAR, CFP, CHAF1A, CHCHD10, CHMP1B, CKAP2, CKLF, CKS1B, CKS2, CLEC10A, CLEC12A, CLEC4C, CLEC4E, CLEC5A, CLEC9A, CLIC2, CLIC3, CLNK, CLSPN, CLTC, CLU, CNN2, CNRIP1, COLEC12, COPS9, CORO1A, COTL1, COX6C, COXFA4, COXFA4L3, CPA3, CPM, CPNE3, CPVL, CREG1, CREM, CRIP1, CSF1, CSF1R, CSF2RA, CSF3R, CSK, CST3, CST7, CSTA, CSTB, CTSA, CTSB, CTSC, CTSD, CTSG, CTSL, CTSS, CTSZ, CUX1, CX3CR1, CXCL1, CXCL10, CXCL12, CXCL2, CXCL3, CXCL5, CXCL8, CXCL9, CXCR3, CXCR4, CYB561A3, CYB5R3, CYP1B1, CYTIP, DAB2, DAPP1, DDIT4, DEK, DENND1B, DERL3, DHFR, DLGAP5, DNAJC9, DNASE1L3, DNASE2, DNMT1, DTYMK, DUSP10, DUSP2, DUSP4, DUSP5, DUSP6, DUT, EBI3, EEF1A1, EEF1B2, EEF1G, EGFL7, EGLN3, EGR1, EGR2, EHD1, ELL2, ELOB, EMB, EMP1, EMP3, ENPP1, ENSA, EPS15, EPS8, EREG, ERN1, ETS2, ETV3, EVI2B, EZR, F13A1, FABP1, FABP3, FABP5, FAM110A, FAM111A, FBP1, FCER1A, FCGR1A, FCGR2A, FCGR3A, FCGRT, FCHO2, FCHSD2, FCN1, FFAR2, FGR, FILIP1L, FLNA, FLT1, FLT3, FMNL2, FN1, FNBP1, FOLR2, FOLR3, FOSB, FOSL2, FOXP1, FPR1, FPR2, FPR3, FRMD4B, FSCN1, FTH1, FTL, FUCA1, FXYD5, FYB1, G0S2, G3BP2, GABARAPL2, GADD45A, GALC, GALNT6, GAPDH, GAS6, GATA2, GATM, GCA, GCH1, GCHFR, GCSAM, GCSAML, GFRA2, GK, GLUL, GM2A, GMNN, GPAT3, GPBAR1, GPCPD1, GPNMB, GPR157, GPR183, GPR34, GPR84, GPX4, GRAP2, GRN, GRSF1, GSN, GSTP1, GTSE1, GYPC, GZMB, H1-2, H1-3, H1-4, H1-5, H2AX, H2AZ1, H2AZ2, H4C3, HBB, HBEGF, HCAR2, HCAR3, HDC, HELLS, HERPUD1, HES4, HEXA, HIF1A, HLA-DOB, HLA-DPA1, HLA-DPB1, HLA-DQA1, HLA-DQA2, HLA-DQB1, HLA-DQB2, HLA-DRA, HLA-DRB1, HLA-DRB5, HMGB1, HMGB2, HMGB3, HMGN2, HMMR, HMOX1, HP, HPGD, HPGDS, HSP90B1, HSPA1A, HSPA1B, HSPA6, HSPA8, HSPB1, HSPD1, HSPE1, HSPH1, ICAM2, ICAM3, ID2, ID3, IDH2, IDO1, IDS, IER2, IER3, IER5, IFI27, IFI30, IFI6, IFIT1, IFIT3, IFITM1, IFITM2, IGF1, IGFBP4, IGSF6, IL10, IL15, IL1A, IL1B, IL1R2, IL1RN, IL23A, IL2RG, IL32, IL33R, IL3RA, IL6, IL7R, INHBA, INPP4A, INSIG1, IQGAP2, IRF1, IRF2BP2, IRF4, IRF7, IRF8, ISG15, ITGA4, ITGAL, ITM2A, ITM2B, ITM2C, ITSN1, IVNS1ABP, JAML, JCHAIN, JPT1, JUN, JUND, KCNK6, KCNMA1, KCTD12, KDM2B, KDM6B, KIF11, KIF20B, KIF2A, KIT, KLF2, KLF4, KPNA2, KRT5, LAD1, LAMP1, LAMP3, LAMP5, LAT, LDHA, LDLRAD4, LEO1, LFNG, LGALS2, LGALS3, LGALS3BP, LGMN, LHFPL2, LILRA1, LILRA4, LILRA5, LILRB1, LILRB2, LILRB4, LILRB5, LIMD2, LIME1, LIPA, LMNA, LMNB1, LPAR6, LPL, LRG1, LRP1, LRPAP1, LRRC25, LRRC26, LRRK2, LSM4, LSP1, LST1, LTA4H, LTB, LTC4S, LY6E, LY75, LY96, LYN, LYPD2, LYST, LYVE1, LYZ, MAD2L1, MAF, MAFB, MALT1, MAMDC2, MAN1A1, MAOB, MAP1A, MAP3K1, MARCHF3, MARCKSL1, MAST4, MBD2, MCEMP1, MCL1, MCM4, MCM7, MCOLN2, ME1, MEGF9, MERTK, METTL9, MFSD1, MGLL, MGST3, MICOS10, MKI67, MLPH, MMP12, MMP14, MMP19, MMP9, MNDA, MRC1, MRPL18, MS4A2, MS4A4A, MS4A6A, MS4A7, MSR1, MT-ND4L, MT1E, MT1F, MT1G, MT1X, MT2A, MTHFD2, MTPN, MTSS1, MXD1, MYADM, MYBL2, MYO1G, MZB1, MZT2A, MZT2B, NAAA, NAMPT, NAP1L1, NASP, NCAPG, NCCRP1, NCF1, NCF2, NDE1, NDRG2, NDUFB8, NET1, NEU1, NFKBIA, NFKBID, NFKBIZ, NINJ1, NLRP3, NOPCHAP1, NPC2, NPL, NR3C1, NR4A1, NR4A3, NRARP, NRP1, NRP2, NSMCE1, NTRK1, NUB1, NUCKS1, NUDT1, NUF2, NUP214, NUPR1, NUSAP1, ODC1, OFD1, OLR1, OPN3, ORM1, OSM, OTOA, P2RX1, P2RY6, PAG1, PAK1, PARP1, PCLAF, PCNA, PDE4B, PDGFC, PDK4, PEA15, PEBP1, PECAM1, PFN1, PHLDA1, PHLDA2, PID1, PIM2, PKIB, PLA2G7, PLAAT3, PLAC8, PLAU, PLAUR, PLD3, PLD4, PLEK, PLIN2, PLP2, PLPP1, PLTP, PMAIP1, PMEPA1, PMP22, PNRC1, POGLUT1, POLB, POU2F2, PPA1, PPIF, PPM1K, PPP1R14A, PPP1R14B, PPP1R15A, PPT1, PRC1, PRDX1, PRG2, PRMT9, PROK2, PSAP, PSMB9, PTCRA, PTGDS, PTGS1, PTGS2, PTMA, PTMS, PTP4A2, PTPN1, PTPN6, PTPRC, PTPRCAP, PTPRE, PTPRS, PTTG1, RAB11FIP1, RAB27B, RAB7B, RAB8B, RAB9A, RAC2, RACK1, RAD21, RAD51AP1, RALA, RAMP1, RAN, RANBP1, RAP1B, RARRES1, RASD1, RASGRP2, RASSF4, RBP4, RBP7, RBPJ, REL, RELB, RETN, RFTN1, RGCC, RGL1, RGS1, RGS10, RGS13, RGS2, RHBDD2, RHEX, RHOC, RHOF, RHOH, RIPOR2, RNASE1, RNF144B, RPA3, RPL10A, RPL18A, RPL26, RPL27A, RPL3, RPL36A, RPL38, RPL41, RPL8, RPS10, RPS11, RPS18, RPS19, RPS20, RPS21, RPS23, RPS24, RPS27L, RPS29, RPS3A, RPS4X, RPS6, RRAS, RRM2, RUBCN, RUBCNL, RUNX3, S100A12, S100A4, S100A8, S100A9, S100B, SAMSN1, SCARB2, SCD, SCT, SDC2, SDC3, SDS, SEC61B, SEL1L3, SELENOK, SELENOP, SELENOW, SELL, SEM1, SEMA6B, SEMA7A, SEPTIN9, SERPINA1, SERPINB1, SERPINB2, SERPINB9, SERPINF1, SERPING1, SESN1, SHD, SHTN1, SIDT2, SIGLEC1, SIGLEC6, SINHCAF, SKA2, SKAP1, SLAMF7, SLAMF8, SLC11A1, SLC15A4, SLC16A10, SLC18A2, SLC1A3, SLC20A1, SLC25A37, SLC25A5, SLC2A3, SLC2A6, SLC38A1, SLC39A8, SLC40A1, SLC45A3, SLC7A5, SLC9A9, SLCO2B1, SMAP2, SMC2, SMC4, SMCHD1, SMPD3, SMYD3, SNRPD1, SNX18, SNX3, SNX6, SOCS1, SOCS2, SOD2, SOX4, SPCS1, SPHK1, SPIB, SPINT2, SPN, SPP1, SPRED1, SRSF7, STAB1, STAP1, STK4, STMN1, STXBP2, SUB1, SYNGR2, SYTL1, SYTL3, TACSTD2, TAMALIN, TAOK1, TAP1, TBC1D4, TBC1D8, TCF4, TCF7L2, TCL1A, TCTN3, TENT5A, TESC, TESPA1, TF, THBD, THBS1, TIMP1, TIMP2, TK1, TKT, TMEM106C, TMEM14A, TMEM154, TMEM176A, TMEM176B, TMPO, TMSB10, TMSB4X, TNF, TNFAIP3, TNFAIP6, TNFRSF1B, TNFSF15, TNIK, TNIP1, TNIP3, TOP2A, TPM2, TPSAB1, TPSB2, TPSD1, TPT1, TPX2, TRAF1, TRAF4, TRAFD1, TREM1, TREM2, TSC22D1, TSEN54, TSPAN13, TSPAN4, TSPO, TSPYL2, TTN, TUBA1A, TUBA1B, TUBA1C, TUBB, TUBB2B, TVP23A, TXN, TXNIP, TYMS, UBD, UBE2C, UGCG, UHRF1, UPP1, UQCR10, UQCRB, UTRN, VAC14, VCAM1, VCAN, VEGFA, VIM, VNN2, VOPP1, VSIG4, VSIR, VTN, VWA5A, WARS1, WDFY4, WSB1, WTAP, WWP1, XCR1, YBX1, YPEL5, YWHAH, YWHAQ, ZBTB7A, ZC3H12A, ZC3HAV1, ZFAND2A, ZFAT, ZFHX3, ZFP36, ZNF331, ZNF703, ZWINT
